Source: Rummagene, which extracts columns of genes from supplementary tables. Genes are given as human symbols even where the study used another organism, and not in the table's order.

Genes (170): AKAIN1, APELA, ARLN, ATP5F1E, ATP5ME, ATP5MJ, ATP5MK, BBIP1, BLACAT1, C12orf75, CCDC179, CD52, CHD9NB, CMC4, COPS9, COX14, COX17, COX7C, COX8A, CTXND1, CTXND2, DEFB1, DEFB103A, DEFB103B, DEFB106A, DEFB106B, DEFB107A, DEFB107B, DEFB110, DEFB114, DEFB123, DEFB131A, DEFB131B, DEFB134, DEFB4A, DEFB4B, ERLN, ETDA, ETDB, ETDC, GNG10, GNG13, GNG5, GNG7, GNG8, GNGT2, HILPDA, HRURF, HTN1, HTN3, IGIP, KRTAP19-2, KRTAP19-6, KRTAP19-7, KRTAP19-8, KRTAP20-1, KRTAP20-2, KRTAP20-3, KRTAP20-4, KRTAP21-3, KRTAP22-1, KRTAP22-2, KRTAP23-1, KRTAP6-2, KRTAP8-1, LASP1NB, LENEP, LOC102723553, LOC128031832, LOC128031833, LOC128031835, LOC128031836, LOC128031837, LOC128071544, LOC128071545, LOC128092246, LOC128092247, LOC128092248, LOC128092249, LOC128092250, LOC128092251, LOC128092253, LOC128125814, LOC128125816, LOC128125817, LOC128125818, LOC128125822, LOC128706665, LOC128706666, MISFA, MIURF, MRLN, MRPL33, MT1A, MT1B, MT1E, MT1F, MT1G, MT1H, MT1HL1, MT1M, MT1X, MT2A, MT3, MT4, MTLN, NBDY, NDUFA1, NDUFB1, NOP10, NREP, OST4, PCP4, PCP4L1, PIGBOS1, PLN, PMAIP1, PNRC2, POLR2K, POLR2L, PRCD, PRM1, RPL38, RPL39, RPL39L, RPL41, RPS28, RPS29, SEC61G, SEM1, SERF1A, SERF1B, SERP1, SERP2, SLN, SMCO4, SMIM10L1, SMIM10L3, SMIM11, SMIM20, SMIM3, SMIM30, SMIM38, SMIM39, SMIM43, SMIM45, SMIM47, SMKR1, STATH, STMP1, STRIT1, SVBP, TEX53, TMA7, TMA7B, TMSB10, TMSB15A, TMSB15B, TMSB15C, TMSB4X, TMSB4Y, TNP1, TOMM5, TOMM7, TUNAR, TZMP1, UQCC5, UQCR10, UQCR11, ZNF593OS
Column: media-2.xlsx-Entire_Gold_Standard_list-Unnamed_3

Genes (139): AKAIN1, APELA, ARLN, ATP5F1E, ATP5ME, ATP5MJ, ATP5MK, BBIP1, BLACAT1, C12orf75, CCDC179, CD52, CMC4, COPS9, COX14, COX17, COX7C, COX8A, CTXND1, CTXND2, DEFB1, DEFB103A, DEFB103B, DEFB106A, DEFB106B, DEFB107A, DEFB107B, DEFB110, DEFB114, DEFB123, DEFB131A, DEFB131B, DEFB134, DEFB4A, DEFB4B, ERLN, ETDA, ETDB, ETDC, GNG10, GNG13, GNG5, GNG7, GNG8, GNGT2, HILPDA, HTN1, HTN3, IGIP, KRTAP19-2, KRTAP19-6, KRTAP19-7, KRTAP19-8, KRTAP20-1, KRTAP20-2, KRTAP20-3, KRTAP20-4, KRTAP21-3, KRTAP22-1, KRTAP22-2, KRTAP23-1, KRTAP6-2, KRTAP8-1, LENEP, MISFA, MRLN, MRPL33, MT-ATP8, MT1A, MT1B, MT1E, MT1F, MT1G, MT1H, MT1HL1, MT1M, MT1X, MT2A, MT3, MT4, MTLN, NBDY, NDUFA1, NDUFB1, NOP10, NREP, OST4, PCP4, PCP4L1, PIGBOS1, PLN, PMAIP1, PNRC2, POLR2K, POLR2L, PRCD, PRM1, RPL38, RPL39, RPL39L, RPL41, RPS28, RPS29, SEC61G, SEM1, SERF1A, SERF1B, SERP1, SERP2, SLN, SMCO4, SMIM10L1, SMIM11, SMIM20, SMIM3, SMIM30, SMIM38, SMIM39, SMIM43, SMKR1, STATH, STMP1, STRIT1, SVBP, TEX53, TMA7, TMSB10, TMSB15A, TMSB15B, TMSB4X, TMSB4Y, TNP1, TOMM5, TOMM7, TUNAR, TZMP1, UQCC5, UQCR10, UQCR11
Column: media-2.xlsx-Entire_Gold_Standard_list-Unnamed_4

Genes (138): AKAIN1, APELA, ARLN, ATP5F1E, ATP5ME, ATP5MJ, ATP5MK, BBIP1, BLACAT1, C12orf75, CCDC179, CD52, CHD9NB, CMC4, COPS9, COX14, COX17, COX7C, COX8A, CTXND1, CTXND2, DEFB1, DEFB103B, DEFB106A, DEFB107A, DEFB110, DEFB114, DEFB123, DEFB131A, DEFB134, DEFB4B, ERLN, ETDA, ETDB, ETDC, GNG5, HILPDA, HRURF, HTN1, HTN3, IGIP, KRTAP19-8, KRTAP20-1, KRTAP21-3, KRTAP22-1, KRTAP22-2, KRTAP23-1, KRTAP6-2, KRTAP8-1, LASP1NB, LENEP, LOC102723553, LOC128031832, LOC128031833, LOC128031835, LOC128031836, LOC128031837, LOC128071544, LOC128071545, LOC128092246, LOC128092247, LOC128092248, LOC128092249, LOC128092250, LOC128092251, LOC128092253, LOC128125814, LOC128125816, LOC128125817, LOC128125818, LOC128125822, LOC128706665, LOC128706666, MISFA, MIURF, MRLN, MRPL33, MT1A, MTLN, NBDY, NDUFA1, NDUFB1, NOP10, NREP, OST4, PCP4, PCP4L1, PIGBOS1, PLN, PMAIP1, PNRC2, POLR2K, POLR2L, PRCD, PRM1, RPL38, RPL39, RPL39L, RPL41, RPS28, RPS29, SEC61G, SEM1, SERF1A, SERF1B, SERP1, SERP2, SLN, SMCO4, SMIM10L1, SMIM10L3, SMIM11, SMIM20, SMIM3, SMIM30, SMIM38, SMIM39, SMIM43, SMIM45, SMIM47, SMKR1, STATH, STMP1, STRIT1, SVBP, TEX53, TMA7, TMA7B, TMSB4Y, TNP1, TOMM5, TOMM7, TUNAR, TZMP1, UQCC5, UQCR10, UQCR11, ZNF593OS
Column: media-2.xlsx-Pruned_Gold_Standards-Unnamed_3

Genes (110): AKAIN1, APELA, ARLN, ATP5F1E, ATP5ME, ATP5MJ, ATP5MK, BBIP1, BLACAT1, C12orf75, CCDC179, CD52, CMC4, COPS9, COX14, COX17, COX7C, COX8A, CTXND1, CTXND2, DEFB1, DEFB103B, DEFB106A, DEFB107A, DEFB110, DEFB114, DEFB123, DEFB131A, DEFB134, DEFB4B, ERLN, ETDA, ETDB, ETDC, GNG5, HILPDA, HTN1, HTN3, IGIP, KRTAP19-8, KRTAP20-1, KRTAP21-3, KRTAP22-1, KRTAP22-2, KRTAP23-1, KRTAP6-2, KRTAP8-1, LASP1NB, LENEP, MISFA, MRLN, MRPL33, MT-ATP8, MT1A, MTLN, NBDY, NDUFA1, NDUFB1, NOP10, NREP, OST4, PCP4, PCP4L1, PIGBOS1, PLN, PMAIP1, PNRC2, POLR2K, POLR2L, PRCD, PRM1, RPL38, RPL39, RPL39L, RPL41, RPS28, RPS29, SEC61G, SEM1, SERF1A, SERF1B, SERP1, SERP2, SLN, SMCO4, SMIM10L1, SMIM11, SMIM20, SMIM3, SMIM30, SMIM38, SMIM39, SMIM43, SMIM45, SMKR1, STATH, STMP1, STRIT1, SVBP, TEX53, TMA7, TMSB4Y, TNP1, TOMM5, TOMM7, TUNAR, TZMP1, UQCC5, UQCR10, UQCR11
Column: media-2.xlsx-Pruned_Gold_Standards-Unnamed_4

Genes (33): DEFB103A, DEFB106B, DEFB107B, DEFB110, DEFB131B, DEFB4A, GNG10, GNG13, GNG7, GNG8, GNGT2, KRTAP19-2, KRTAP19-6, KRTAP19-7, KRTAP20-2, KRTAP20-3, KRTAP20-4, MT1B, MT1E, MT1F, MT1G, MT1H, MT1HL1, MT1M, MT1X, MT2A, MT3, MT4, TMSB10, TMSB15A, TMSB15B, TMSB15C, TMSB4X
Column: media-2.xlsx-Excluded_from_Pruned_Gold_Stds-Unnamed_3

Genes (32): DEFB103A, DEFB106B, DEFB107B, DEFB110, DEFB131B, DEFB4A, GNG10, GNG13, GNG7, GNG8, GNGT2, KRTAP19-2, KRTAP19-6, KRTAP19-7, KRTAP20-2, KRTAP20-3, KRTAP20-4, MT1B, MT1E, MT1F, MT1G, MT1H, MT1HL1, MT1M, MT1X, MT2A, MT3, MT4, TMSB10, TMSB15A, TMSB15B, TMSB4X
Column: media-2.xlsx-Excluded_from_Pruned_Gold_Stds-Unnamed_4

Genes (164): ABCA3, ABLIM1, ABLIM3, ADAMDEC1, AHI1, ALK, AMOTL2, APH1A, ARAP1, ARHGAP24, ARID1A, ARMCX5, ARPP19, ARPP21, ASGR1, BACH2, BAK1, BBS9, BCAT2, BPIFA3, C11orf52, C1S, C2orf42, CAPN3, CCDC82, CDIPT, CELF1, CHRM5, CLN3, CLVS1, CNPY4, CNRIP1, COLGALT2, CPB1, CPNE4, CRB1, CSGALNACT1, CSNK2A1, CYP24A1, DDAH2, DENND2B, DHDDS, DHODH, DICER1, DNAJA2, DNAJB1, DOC2A, DUSP18, EIF4G2, FAM131B, FGF1, FLRT1, FUT8, GAL3ST1, GATAD2A, GJB1, GJD3, GPR156, GRXCR1, HBS1L, HNRNPA1, HNRNPH1, INPP4A, INSYN2B, IP6K3, ITGB8, JAML, KCND1, KLC2, KRT15, LINGO1, LRRC17, LRRC4C, LRRN2, LRRN3, LTB4R, LZTS3, MACF1, MAP3K19, MAPK10, MARCHF1, MEGF8, MKRN1, MLANA, MOB3C, MORC2, MPI, MRPL24, MSL3, MTCL2, MTFR1L, MYO1A, NABP2, NDST1, NGF, NHLH2, NONO, NR3C1, ONECUT1, P2RY2, PABIR2, PARP3, PCED1B, PCNX4, PCSK7, PDE1A, PEAK1, PEX5, PIANP, PLCH1, PLD3, PLEKHA6, PLEKHG1, POR, PPFIBP2, PRL, PSEN1, PTPRQ, RFX5, RNF182, RNF8, S1PR3, SEMA4D, SEMA6A, SERPINA7, SLA, SLC14A1, SLC25A40, SLC38A4, SLC4A2, SLC5A6, SLC7A7, SOCS2, SORBS2, SORBS3, SPTBN2, SSR4, ST3GAL2, STK33, SYTL1, TESPA1, TFCP2, TFEB, TMEM139, TMEM63C, TRAK1, TUBG2, TXNL1, UNC13B, USH2A, USP16, USP19, USP47, VPS13D, WRAP53, WSCD2, XPOT, YPEL4, ZBED5, ZC2HC1C, ZCCHC7, ZEB2, ZNF142, ZNF473
Column: media-2.xlsx-Negative_Controls-GeneId

Genes (167): ABCA3, ABLIM1, ABLIM3, ADAMDEC1, AHI1, ALK, AMOTL2, APH1A, ARAP1, ARHGAP24, ARID1A, ARMCX5, ARPP19, ARPP21, ASGR1, BACH2, BAK1, BBS9, BCAT2, BPIFA3, C11orf52, C1S, C2orf42, CAPN3, CCDC82, CDIPT, CELF1, CHRM5, CLN3, CLVS1, CNPY4, CNRIP1, COLGALT2, CPB1, CPNE4, CRB1, CSGALNACT1, CSNK2A1, CYP24A1, DDAH2, DENND2B, DHDDS, DHODH, DICER1, DNAJA2, DNAJB1, DOC2A, DUSP18, EIF4G2, FAM131B, FGF1, FLRT1, FUT8, GAL3ST1, GATAD2A, GJB1, GJD3, GPR156, GRXCR1, HBS1L, HNRNPA1, HNRNPH1, INPP4A, INSYN2B, IP6K3, ITGB8, JAML, KCND1, KLC2, KLHL23, KRT15, LINGO1, LRRC17, LRRC4C, LRRN2, LRRN3, LTB4R, LZTS3, MACF1, MAP3K19, MAPK10, MARCHF1, MEGF8, MKRN1, MLANA, MOB3C, MORC2, MPI, MRPL24, MSL3, MTCL2, MTFR1L, MYO18A, MYO1A, NABP2, NDST1, NGF, NHLH2, NONO, NR3C1, ONECUT1, P2RY2, PABIR2, PARP3, PCED1B, PCNX4, PCSK7, PDE1A, PEAK1, PEX5, PIANP, PLCH1, PLD3, PLEKHA6, PLEKHG1, POR, PPFIBP2, PRL, PSEN1, PTPRQ, RFX5, RNF182, RNF8, S1PR3, SEMA4D, SEMA6A, SERPINA7, SLA, SLC14A1, SLC25A40, SLC35A4, SLC38A4, SLC4A2, SLC5A6, SLC7A7, SOCS2, SORBS2, SORBS3, SPTBN2, SSR4, ST3GAL2, STK33, SYTL1, TESPA1, TFCP2, TFEB, TMEM139, TMEM63C, TRAK1, TUBG2, TXNL1, UNC13B, USH2A, USP16, USP19, USP47, VPS13D, WRAP53, WSCD2, XPOT, YPEL4, ZBED5, ZC2HC1C, ZCCHC7, ZEB2, ZNF142, ZNF473
Column: media-2.xlsx-Negative_Controls-GeneName

Genes (135): ABCA3, ADAMDEC1, AHI1, ALK, AMOTL2, APH1A, ARAP1, ARHGAP24, ARMCX5, ARPP19, ARPP21, ASGR1, BACH2, BAK1, BBS9, BCAT2, BPIFA3, C1S, C2orf42, CDIPT, CHRM5, CLN3, CNPY4, CNRIP1, COLGALT2, CPB1, CPNE4, CSGALNACT1, CSNK2A1, DDAH2, DENND2B, DHDDS, DICER1, DNAJA2, DOC2A, DUSP18, EIF4G2, FAM131B, FGF1, FLRT1, FUT8, GAL3ST1, GJB1, GJD3, GPR156, GRXCR1, HBS1L, HNRNPA1, HNRNPH1, INSYN2B, IP6K3, ITGB8, JAML, KLC2, KRT15, LINGO1, LRRC17, LRRC4C, LRRN2, LRRN3, MACF1, MAP3K19, MAPK10, MEGF8, MKRN1, MOB3C, MPI, MTCL2, MTFR1L, MYO1A, NABP2, NDST1, NGF, NHLH2, NONO, NR3C1, ONECUT1, P2RY2, PABIR2, PARP3, PCED1B, PCNX4, PCSK7, PEAK1, PIANP, PLCH1, PLD3, PLEKHA6, PLEKHG1, POR, PPFIBP2, PRL, PSEN1, PTPRQ, RFX5, RNF182, RNF8, S1PR3, SEMA4D, SEMA6A, SERPINA7, SLA, SLC25A40, SLC38A4, SLC4A2, SOCS2, SORBS2, SORBS3, SPTBN2, ST3GAL2, STK33, SYTL1, TESPA1, TFCP2, TFEB, TMEM139, TMEM63C, TRAK1, TUBG2, TXNL1, UNC13B, USP16, USP19, USP47, VPS13D, WRAP53, WSCD2, XPOT, YPEL4, ZBED5, ZC2HC1C, ZCCHC7, ZEB2, ZNF142, ZNF473
Column: media-2.xlsx-Pruned_Negative_Controls-Unnamed_4

Genes (137): ABCA3, ADAMDEC1, AHI1, ALK, AMOTL2, APH1A, ARAP1, ARHGAP24, ARMCX5, ARPP19, ARPP21, ASGR1, BACH2, BAK1, BBS9, BCAT2, BPIFA3, C1S, C2orf42, CDIPT, CHRM5, CLN3, CNPY4, CNRIP1, COLGALT2, CPB1, CPNE4, CSGALNACT1, CSNK2A1, DDAH2, DENND2B, DHDDS, DICER1, DNAJA2, DOC2A, DUSP18, EIF4G2, FAM131B, FGF1, FLRT1, FUT8, GAL3ST1, GJB1, GJD3, GPR156, GRXCR1, HBS1L, HNRNPA1, HNRNPH1, INSYN2B, IP6K3, ITGB8, JAML, KLC2, KRT15, LINGO1, LRRC17, LRRC4C, LRRN2, LRRN3, MACF1, MAP3K19, MAPK10, MEGF8, MKRN1, MOB3C, MPI, MTCL2, MTFR1L, MYO18A, MYO1A, NABP2, NDST1, NGF, NHLH2, NONO, NR3C1, ONECUT1, P2RY2, PABIR2, PARP3, PCED1B, PCNX4, PCSK7, PEAK1, PIANP, PLCH1, PLD3, PLEKHA6, PLEKHG1, POR, PPFIBP2, PRL, PSEN1, PTPRQ, RFX5, RNF182, RNF8, S1PR3, SEMA4D, SEMA6A, SERPINA7, SLA, SLC25A40, SLC35A4, SLC38A4, SLC4A2, SOCS2, SORBS2, SORBS3, SPTBN2, ST3GAL2, STK33, SYTL1, TESPA1, TFCP2, TFEB, TMEM139, TMEM63C, TRAK1, TUBG2, TXNL1, UNC13B, USP16, USP19, USP47, VPS13D, WRAP53, WSCD2, XPOT, YPEL4, ZBED5, ZC2HC1C, ZCCHC7, ZEB2, ZNF142, ZNF473
Column: media-2.xlsx-Pruned_Negative_Controls-Unnamed_5

Genes (66): AKAIN1, APELA, ATP5F1E, ATP5MJ, ATP5MK, BBIP1, BLACAT1, C12orf75, CD52, COPS9, COX14, COX17, CTXND1, CTXND2, DEFB1, DEFB131A, DEFB134, DEFB4B, GNG13, GNG5, GNG7, GNGT2, HTN1, IGIP, KRTAP19-8, KRTAP20-3, KRTAP21-3, KRTAP8-1, LENEP, MRLN, MRPL33, MT1F, MT1G, MT1H, NBDY, NDUFB1, NREP, OST4, PCP4L1, POLR2K, POLR2L, PRCD, PRM1, RPL38, RPL39L, RPL41, SEC61G, SEM1, SERP1, SMCO4, SMIM10L1, SMIM20, SMIM3, SMIM45, SMKR1, STMP1, TEX53, TMA7, TMSB4X, TNP1, TOMM5, TOMM7, TUNAR, TZMP1, UQCC5, UQCR10
Column: media-2.xlsx-GWAS-GeneName

Genes (8): BBIP1, CD52, COX17, DEFB4B, GNGT2, PRM1, SMCO4, UQCC5
Column: media-2.xlsx-GWAS-gene

Genes (13): ATP5F1E, ATP5MK, BBIP1, COX14, COX8A, HTN3, MT-ATP8, NDUFA1, NOP10, PLN, PRCD, RPS28, RPS29
Column: media-2.xlsx-OMIM-GeneName

Paper: PMC11042228
